Paper: PMC6339922
Gene lists read by software from the paper's tables and supplementary files (Rummagene). Names were converted to human gene symbols, whatever the organism studied; row order is not kept.

Column: Table_1.xlsx-19_dominant_variant-Gene_refGene; Table_1.xlsx-19_dominant_variant-Gene_ensGene
Caption: 2016, DDIG-in (Zhao et al., 2013), and SIFT-indel (Hu and Ng, 2013) (Supplementary Table **S1**)  The evaluation of the pathogenicity of the 18 dominant variants using bioinformatics tools  Click here for additional data file
Genes (17): CALN1, CAPN9, DOP1B, DRD5, FANCI, GLYCTK, GNAS, HTRA3, LMOD3, LRIG1, MUC12, P2RY14, PACRGL, RET, TUBA8, VPS41, ZNF74
